Source: Rummagene, which extracts columns of genes from supplementary tables. Genes are given as human symbols even where the study used another organism, and not in the table's order.

Genes (88): ABCA1, ABCB1, ACSL3, ADAR, CCT4, CD244, CEACAM1, CHMP5, CRIP2, CXCL10, CYSLTR1, DDX60, DHX58, DSC1, EIF2AK2, EIF3L, FEZ1, GBP1, H2AC6, H4C8, HERC5, HERC6, HNRNPF, IFI16, IFI27, IFI35, IFI44, IFI44L, IFI6, IFIH1, IFIT1, IFIT2, IFIT3, IFIT5, IFITM1, IFITM3, IL1RN, IRF7, ISG15, ISG20, KCNG1, KLRB1, LAMP3, LAP3, LGALS3BP, LY6E, MRPS18C, MT1X, MT2A, MX1, MX2, OAS2, OAS3, OASL, OTOF, PARP12, PDE9A, PFKP, PLSCR1, PML, RAB11FIP5, REC8, RHBDF2, RIGI, RSAD2, RTP4, SAT1, SERPING1, SP100, SPATS2L, STAT1, STAT2, TAP1, TARBP1, TDRD7, TMEM123, TMEM140, TNFAIP6, TNFSF10, TNK2, TOR1B, TRIM22, TRIM5, TSHZ2, TYMP, USP18, XAF1, ZBP1
Column: elife-61710-supp2.xlsx-SuppTable_2G-Supplementary_Table_2G
Caption: the map are referred to as ‘axis IM1’ and ‘axis IM2’ (Figure 1A and **Supplementary file 2A**)  Analysis of biological functions and disease, performed in the context of the map and the whole-body state.(A) The parameters. For each parameter (column 1), columns 2 and 3 report the position of parameter in the map, as calculated using the obesity cohort data (IM1 and IM2 axes, respectively), and columns 4 and 5 report the position of parameter in the map as calculated using the normal BMI cohort data (IM1 and IM2 axes, respectively). Columns 6 and 7 report the Pearson’s correlations (r) between each parameter and the state, as calculated using the obesity cohort data (IM1 and IM2 states, respectively), and columns 8 and 9 provide the correlation (r) between each parameter and the state, as calculated using the normal-BMI cohort data (IM1 and IM2 states, respectively). (B) Pearson correlations between each pair of parameters. Parameters are ordered as in Figure 1—figure supplement 3D. Correlations were calculated using the covariate-corrected transformed data of the obesity cohort. (C) Top state-specific markers. Reported are top identified markers (columns 1 and 2) together with their correlation with the IM1 state (columns 3 and 5) and IM2 state (columns 4 and 6) in the obesity cohort (columns 3 and 4) and normal-BMI cohort (columns 5 and 6). Column 7 reports the association with metabolic syndrome (MetS). (D) Associations of functional categories with the whole-body state. For each functional annotation (columns 1 and 2), the table reports the significance of association with the IM1 and IM2 states (columns 3 and 4, respectively). Reported are (signed) q-values of a function-state association test. Positive/negative values are indicative of up/downregulation of IM1-positive (or IM2-positive) individuals. Included are significant functional annotations based on the extended map from Figure 3—figure supplement 2B. (E) Comparisons between health and disease groups in this study. For each comparison (column 1), reported is the parameter map used as a reference (columns 2 and 3), and the compared healthy and disease groups (columns 4–8). (F) The parameter map and associations with atherosclerosis and CVD. For each parameter (column 1), column 2 reports the conventional scores of association with atherosclerosis, and column 3 reports the state-independent association with atherosclerosis (–log p-values, with positive values indicative of higher values in atherosclerosis subjects compared to those without and negative values indicative of lower values in the atherosclerosis subjects). Previous findings about CVD risk factors are reported in columns 4 and 5. Reported are CVD risk factors in at least one age/BMI/gender/ethnicity group and excluding controversial factors. (G) State-independent associations with systemic lupus erythematosus (SLE). Reported are genes that are significantly associated with SLE independently of the state and their state-indepe [...]

Genes (50): AGBL2, ARHGAP22, C4BPA, C4BPB, CACNB3, CLIC2, CLPB, COMMD4, CREB3, DHX58, DNAJC16, EFNA1, EIF2AK2, ELK4, FBXL8, GPR153, HERC5, HERC6, HSPA13, IFI27, IFI44, IFI44L, IFI6, IFIT1, IFIT2, IFIT3, LIF, LIN7C, LPL, MAPK1IP1L, MOCS3, MTFR1, MX1, MX2, NPEPPS, OAS3, OASL, PANK3, POLR3C, POU2F1, RABEP2, RSAD2, SLC16A10, SLC22A1, SNRPE, SOAT2, TNFAIP6, TPBG, ZHX3, ZNF440
Column: elife-61710-supp2.xlsx-SuppTable_2G-Unnamed_2

Genes (93): ACOT9, BLVRA, BNIP2, CDC37, CHMP5, CISH, CLDN15, CNTNAP1, CXCL10, DAPP1, DDX60, DHPS, DHX58, DLST, DRAP1, DYNLT1, EIF2AK2, ENY2, FCGR1A, GARRE1, GBP1, GLRX, GRN, HERC5, HERC6, IFI16, IFI27, IFI35, IFI44, IFI44L, IFI6, IFIH1, IFIT1, IFIT2, IFIT3, IFIT5, IFITM1, IFITM3, IL1RN, IRF7, ISG15, JAK2, KLF13, KLHL22, KLRB1, LAMP3, LAP3, LGALS3BP, LRCH4, LY6E, MEF2D, MT2A, MX1, MYD88, OAS2, OAS3, OASL, OTOF, PARP11, PARP12, PPP1R13B, PPP1R15A, PTGDS, PTOV1, RIGI, RNASE2, RSAD2, RTP4, RUSC1, SERPING1, SIGLEC1, SNTB1, SPATS2L, SRBD1, SRRM2, STAT1, STIP1, TAP1, TDRD7, THOC5, TLR2, TNFAIP6, TNFSF10, TOR1B, TRAFD1, TRIM21, TRIM22, TRIM5, UBE2L6, UNC93B1, USP18, XAF1, ZBP1
Column: elife-61710-supp2.xlsx-SuppTable_2G-Unnamed_4

Paper: PMC7906604
